Gene lists read by software from the paper's tables and supplementary files (Rummagene). Names were converted to human gene symbols, whatever the organism studied; row order is not kept.

Genes (6): ACKR2 CENPX DIO2 DIO3 MAB21L3 UBA7
Column: mmc6.xlsx-Sheet1-Unnamed_1; mmc5.xlsx-Sheet1-Unnamed_1
Caption: Supplementary Table S2The characteristicsof 131 fecal samples

Paper: PMC8377022
